Paper: PMC6660700
Gene lists read by software from the paper's tables and supplementary files (Rummagene). Names were converted to human gene symbols, whatever the organism studied; row order is not kept.

Column: 13073_2019_658_MOESM4_ESM.xlsx-data_cao_ye_mosaic_HPO-Gene
Caption: Genotype-phenotype analysis was performed for **4**  The list of HPO terms of 80 proband phenotypes. (XLSX 16 kb)
Genes (72): NALCN NF1 KANSL1 HCFC1 HRAS OPHN1 NF2 KDM6A COX15 GABRB2 HUWE1 ALG13 NOTCH2 CWF19L1 HNRNPK GRIA3 COL6A3 ALG6 OTC DNM1 DNMT3A UBA1 ARID1A EP300 TTN NAA10 ROBO1 DMD MTOR KMT2A SNTG1 COL12A1 GJA1 KDM5C ARID2 TET2 IDH2 TWIST2 KRAS WT1 GNPTG CASK PCDH19 KMT2D CDKL5 ASXL1 IDH1 SNX14 TRAF7 BRAF SYNGAP1 CREBBP NEXMIF KCNT1 ENG ADGRV1 PDHA1 CLIC2 ACTA1 DYNC1H1 DDX3X SLC25A4 ZC4H2 NLRC4 POLG ELN PTPN11 PIK3CA EEF1A2 ZMPSTE24 KIF1B L1CAM

Column: 13073_2019_Article_658.nxml--Patient
Caption: A total of 1**2**  The 40 mosaic variants detected in the parental or grandparental samples81 M-PGMATP1A3CACNA1ACOL4A1EPHA7FGFR2GARSGH1GNAO1MPZMYH3SCN1BTUBB94M-MoMAT1A96M-Mo97M-Mo98F-MoARXATP7AATRXAVPR2CUL4BSLC16A2SLC6A8107F-FaARID1BCOL1A1CREBBPDNM1DYRK1ASATB2SCN2ASPTLC1STXBP1119F-Fa120F-Fa
Genes (66): ARID2 DNM1 TRAF7 CASK ROBO1 TWIST2 DMD EEF1A2 CDKL5 IDH2 MTOR OPHN1 DYNC1H1 PIK3CA ZC4H2 GABRB2 UBA1 CREBBP ELN SLC25A4 GRIA3 HRAS HCFC1 SNTG1 ENG NAA10 COL12A1 OTC GNPTG KDM5C CLIC2 DNMT3A NLRC4 KCNT1 NEXMIF KIF1B NOTCH2 CWF19L1 GJA1 NALCN POLG COX15 EP300 NF1 KDM6A KANSL1 NF2 PCDH19 ZMPSTE24 ALG6 WT1 ASXL1 KRAS KMT2D PTPN11 TTN HUWE1 DDX3X SYNGAP1 L1CAM COL6A3 SNX14 TET2 PDHA1 HNRNPK KMT2A

Column: 13073_2019_Article_658.nxml--Patient_ID
Genes (28): CUL4B ATRX FGFR2 ARID1B COL4A1 MYH3 EPHA7 ARX COL1A1 ATP7A MAT1A GH1 SLC16A2 SATB2 CACNA1A STXBP1 AVPR2 SCN1B ATP1A3 TUBB GNAO1 SPTLC1 DNM1 SLC6A8 MPZ CREBBP SCN2A DYRK1A
